Gene lists read by software from the paper's tables and supplementary files (Rummagene). Names were converted to human gene symbols, whatever the organism studied; row order is not kept.

Genes (17): RAB23 PDLIM5 FBXO32 GCGR GEM EFNB3 ECEL1 TAGLN PLAG1 ITM2A NPW APP NAV2 FABP3 CCND2 MT2A JPH2
Column: v1.xml-Table_2-Gene_symbol

Genes (5): FABP3 CCND2 TAGLN NAV2 ITM2A
Column: v1.xml-Table_3-Antibodya

Paper: PMC4051229
